Paper: PMC7943793
Source: Rummagene, which extracts columns of genes from supplementary tables. Genes are given as human symbols even where the study used another organism, and not in the table's order.

Column: 41467_2021_21860_MOESM8_ESM.xlsx-Figure_3-Unnamed_0
Genes (225): AMFR, ZNRF1, DNAJC14, WWOX, GAB1, HIVEP2, TBC1D32, RNF144B, NOTCH2, XRRA1, ZNF333, PLEKHH3, ACAD8, GRHL2, DPY19L3, VPS13B, KIAA0232, DYRK3, ATF4, EFCAB14, KAZALD1, NCR3LG1, HIBCH, EEF2, CCNG2, UCKL1, EEF1AKMT3, RAB2A, ID1, CTBS, GALNT2, XYLB, PANK3, DDIT3, ACACA, TDRD7, TERF2IP, ATP13A2, ANKRD11, ENTPD4, PDP1, RIOX2, RXRA, ZFYVE9, KARS1, KIF2C, MTR, TLE1, MPV17L, KDM5A, TMEM64, SYNE2, CYP27B1, NELFA, DHX8, U2SURP, SIK2, NLGN1, SIAE, SLC25A24, SLC20A2, TMCO4, RFX3, SHTN1, GATA2, RNF11, PFN2, EPS8, PTMS, NCOA6, RPA1, NFIC, EDC4, AVPI1, AEBP2, YTHDC1, APC, MANSC1, DGCR2, DAGLA, ZNF546, PARP14, XPO7, ACTR8, GCN1, SETD2, CARS1, ID2, ELOB, CCNY, NHLRC1, PXK, CAPN15, PTPN14, ZNF646, ATRN, NLRX1, CTBP1, JUNB, CASZ1, GRHL1, LRRC8D, ABCC6, TRPC4AP, GPRC5C, HIPK1, PAK2, PARP1, TSC22D2, PYROXD1, NQO1, PRDM10, TMEM116, CEP112, FUT8, KIF3C, ARFGEF3, CEP128, RDH10, PAQR3, LUZP2, ITPRIP, KIF1B, RUMY1, DDHD1, MTSS2, HEXIM1, COPS7A, ID3, ARL6, PRDX1, VIRMA, TANGO6, UFL1, CELSR3, SHPRH, SNX27, TMEM254, SPRED1, ACSF2, LLGL2, MLST8, TEX261, PCM1, MSRB2, POFUT3, SORL1, CHCHD6, CAMSAP3, MICU3, GPAA1, ZNF438, GGH, NANP, CHTF18, CHPT1, PPP3R1, KLF3, PDXDC1, PCK2, FHIP1B, HYOU1, KCTD17, TMEM131L, TUBGCP3, ERBIN, KCNK1, SAMD4B, OGFOD3, XPOT, ZCCHC4, MICAL3, FTO, ATXN2, CAT, TTLL7, MAGI1, TGOLN2, PEPD, ATP2B1, ARHGAP29, ANKIB1, ZC3H11A, RB1, SLC16A9, SLC26A11, HNRNPD, FNDC3A, CADPS2, PTOV1, RASL11A, DDX41, STC2, NIPAL2, GSK3B, CAMTA2, ZNF184, EFS, IKBKB, GDAP1, TUFM, SIAH2, AP1G1, RBFOX2, ADGRL1, RSBN1, CUL9, APEH, ZDHHC24, IRF2BP2, CTR9, DSTYK, TMEM214, USP31, EPRS1, RABGAP1L, ZNF558, UBA6, ZZEF1, IFT38, STT3B, MGAT4B, VCPIP1, KPNA4, LFNG
